Paper: PMC9847559
Gene lists read by software from the paper's tables and supplementary files (Rummagene). Names were converted to human gene symbols, whatever the organism studied; row order is not kept.

Column: cvac052_supplementary_data.docx-1-pg_ml; cvac052_supplementary_data.docx-4-Pg_ml
Caption: singlets and leucocyte (CD45+ cells) subpopulations were defined as follows (Gating strategy represented in **Supplementary material online**)  Click here for additional data file
Genes (5): CCL2, IL6, CXCL2, CXCL1, CXCL10
